Source: Rummagene, which extracts columns of genes from supplementary tables. Genes are given as human symbols even where the study used another organism, and not in the table's order.

Genes (10): FAS, CAT, NR1H4, SOD1, HMOX1, GAPDH, TJP1, GPBAR1, BAX, KEAP1
Column: mmc1.docx-0-Genes

Paper: PMC11872665
